Paper: PMC7040006 (part 4 of 4)
Gene lists read by software from the paper's tables and supplementary files (Rummagene). Names were converted to human gene symbols, whatever the organism studied; row order is not kept.

Column: 41598_2020_60065_MOESM2_ESM.xlsx-Table_S3-Ensembl_ID_Cluster_2
Caption: upregulated and 800 mRNAs downregulated independent from the time point of XXL-incubation (Supplementary Tables **S1**)  Supplementary Table S1-S2-S3
Genes (853): MRPS24, CENPM, SYNCRIP, MTFR2, EVA1A, SGCD, ADAM19, TYMS, RIMKLB, CHAF1A, RGMB, ECT2, MCM8, EZR, CRIM1, MYO10, HJURP, LGI4, ZNF273, TNFRSF12A, MSANTD3, TPX2, DEPDC1B, GJC1, DBNDD2, MYBL1, ATAD5, IL32, FLNA, CHAF1B, PKP1, CCDC18, SGPP1, SMC1A, PIF1, RAMP1, PRC1, BLM, TMPO, FHOD1, VASP, SLC22A15, DUSP7, MIS18A, NEK3, CREB3L1, CD248, B3GLCT, TRHDE, DCLRE1B, NOVA2, CDC20, ANO2, CAPN2, S1PR2, WDR76, GLIPR2, MTSS2, HMGB3, NUP50, CGAS, PLK4, SASS6, DNAJC9, DDX39A, MSRB3, ATP8B1, SACK1D, TAGLN2, MB21D2, SACS, ZNF695, KIF24, HIVEP3, KRTAP2-3, DNMT1, IPO5, CYP27C1, RTL9, PRSS23, CCNA2, GPC1, UHRF1, NACAD, DNA2, TLNRD1, STXBP6, WNK4, IGLON5, PXN, MATN3, SMC4, FANCD2, MCM7, POC1A, RFC5, EXO1, NOS3, GAR1, C1QTNF2, CDC42EP3, CAPG, KIF4B, SOX2, REEP1, TEK, NOD1, MCM6, STMN2, PRUNE2, LANCL2, CCNB2, STEAP1B, ZYX, ZNF367, TMEM204, SLC8A1, PIK3CD, FANCB, EXOSC9, NCF2, PBDC1, ROS1, CCDC15, LPCAT4, MND1, DNMT3B, COL1A1, DOCK10, CSE1L, CNRIP1, CCDC150, PCDHGC5, KIAA1549L, KNSTRN, ERC2, LRRC4, TDP1, CEP55, PSD4, WWC1, KIF22, RAD54L, KCTD19, UBE2T, PAK1, SYN3, DDIAS, SYNE1, KY, ZNF618, BANF1, EIF5AL1, CIP2A, SHMT1, PDSS1, SUV39H1, CCNB1, E2F8, PTX3, NLRP10, COLGALT2, TRMT9B, SHROOM3, CENPE, SPC25, PAK3, TRIM58, E2F2, AFF3, ESPL1, RNF182, YWHAH, NCAPG, CTPS1, CARM1, CAV1, BRCA1, ANKRD1, KIF20A, VSTM4, ANXA1, ME3, SCHIP1, ZNF730, LOXL1, FBXO5, CDCA3, GRIN2D, BGN, CSPG4, CCT5, HMGB2, DOCK2, NRXN2, FBXO43, BCAR3, SMC2, WSB2, SERPINA9, BORA, FGF5, CENPN, HROB, TAGLN, PKP4, CDK1, ACTB, GPR39, JPT2, FGF1, WEE1, PTPRB, L3MBTL4, GGH, ITGA10, LPL, NOTCH1, CCN1, KRT15, KLHL4, KAZN, EPGN, TBXA2R, KIF2C, CPAP, CDC25B, DDAH1, PODXL, LIMA1, ASF1B, KCNH5, ALDH1B1, CENPI, PSRC1, STMN1, RAB3B, AEBP1, CENPA, FAAP24, RAP1GAP2, CDC6, TCF19, HOPX, CENPL, EFNB2, RFC3, DES, RAD18, SMAGP, TNC, SAPCD2, MBOAT1, CDC45, MANBAL, CCDC80, RRAD, HYCC1, SNRPA1, CORO1C, TACC3, AFAP1L1, RBL1, ALCAM, ZNF469, TJP2, FIGNL1, SH3RF1, FCRLB, STIL, FLNC, FMNL3, RRM2, ABCB10, ORC6, TROAP, SKA3, MYO1B, ELN, ABL2, CD274, RTN4, DSCC1, SH2D5, ABLIM3, DACT1, MYD88, SIPA1L3, ARHGEF39, TNFRSF25, E2F1, CAMKK2, PSG5, KIF18B, PLAC9, ALPL, ZNF714, GAS2L3, ADM2, GPAT2, KIAA1614, NDC80, DIAPH3, DSP, CLIC1, USP1, ARHGEF5, RNASEH2A, CEBPG, CHTF18, PCDHGC4, CENPW, KNTC1, MEOX2, CNN1, TUBA1C, ARHGDIB, CDCA7L, HES4, FAM111B, SYNC, TTL, GALNT13, B3GNT5, ARHGAP31, S100A3, SERPINH1, TFDP1, RAD51, DCTPP1, CKS2, EPHB2, CDC42EP4, KIF15, RHOJ, NAV3, KANK1, UAP1, HRH1, IER5, NTF3, NLRC5, S100A10, KIRREL3, INSYN2B, SOCS1, SGMS2, KLF6, GCSAM, VARS1, LIMS1, ARHGEF17, MYOF, PPIF, RRAS2, ZBTB2, TRIM59, MKI67, AURKB, FTSJ1, CHST3, SLC16A9, RPA1, PEAR1, KIF18A, KIFC1, LYSMD2, FERMT2, NUF2, PRKCA, SMAP2, SERPINB7, TMEM43, SPHK1, PDCD1LG2, OCIAD2, RUMY2, NUP205, CCND1, ZNF492, C4orf46, MYL9, ARHGAP18, KCNS3, C9orf40, PPP1R13L, TMC7, PRXL2C, ETS1, S100A2, IL26, UBASH3B, MYBL2, FABP3, LRRC59, TGFB1I1, INF2, STING1, HELLS, ERCC6L, PHF19, SMURF2, ARHGAP11A, DPYSL5, LRRC32, SUN1, MAMLD1, NUAK2, H1-5, ACOT11, GINS1, SHCBP1, ADAMTS2, TUFT1, RFWD3, GNPNAT1, SMS, ZNF185, HSP90AA1, CDCA5, FHL3, GINS2, ARPC5, BEND3, PEA15, CIT, M1AP, PKN3, KRT34, PLAUR, PRPS1, HMMR, RAD54B, MAD2L1, POLE, KLF11, SYNE3, CDCA7, TNNI1, LRRFIP1, BIRC2, PPP2R3A, AHNAK2, C6orf132, GABBR2, OCLN, XYLT1, DTX4, A2ML1, TSHZ2, MIS18BP1, RAD51D, ECM1, USP13, KRT19, ANLN, ZNF281, DTNA, WDFY2, CPXM2, MYO9B, HECW2, DKK1, ATP2B4, KPNA2, RBMS3, SH3TC2, CCNF, PTPRR, LMCD1, CHRDL1, SCUBE3, SPDL1, CCIN, KIF1A, GEN1, NEIL3, MTHFD2, MYO16, CORO1A, KIF14, DSN1, PCED1B, IL17D, CRYAB, PLEK2, POLA1, ABR, CAVIN4, ASPM, HHIPL1, TIMELESS, ITGA5, MLXIPL, SLC16A12, MYO7B, E2F7, MCM2, NOSTRIN, TTLL6, CDC42EP1, PAPPA2, NUP85, ORC1, NUTM1, MVB12B, ZNF93, MEAK7, CDK6, HSPB7, NEK2, FSTL3, CENPF, SCN9A, ZNF738, VRK1, ITGA3, OPCML, AURKA, CCSAP, ACTR3, ZNF704, CDC25C, LIMS2, CENPT, CKAP2L, SCN8A, MEX3B, MYEOV, AADAT, PCOLCE2, THSD7B, LRRC2, MED16, TTLL11, WNT5B, RBBP8, CDCA8, CENPO, MELK, FOXS1, LSM11, PLCB4, ADAMTS14, CENPU, DTL, SAMD4A, CENPK, ATP10A, MAP3K7CL, MFAP5, SORBS3, EFHD2, APOBEC3B, NEXN, TSPAN17, ARHGDIA, MSH2, MPP3, RIN2, DEPDC1, TPM4, CALD1, AHNAK, HSPB1, MTHFD1, CHML, MCM5, PKD1L2, PRR11, DBF4B, NOM1, EPHB1, TGFBR2, EZH2, ZWILCH, KIF4A, COL5A3, CDCA2, CDT1, SELPLG, GCKR, CENPH, VAV3, NCAPH, NEURL1B, CCBE1, ELF4, SIGLEC15, HACD1, GINS3, EEA1, ADAMTSL1, FANCG, SLC43A3, H2BC15, ZNF726, PLCH2, TRIP13, CA12, XRCC2, LIMD1, FANCI, CAP1, KCNMA1, CKS1B, WDHD1, MCM10, NREP, XDH, SMARCD1, RMI2, BCL2, DBF4, S100A11, CDK15, FAM180A, TMSB15A, PLXND1, CD59, KIF20B, ANKRD13A, NIN, LOX, OPN3, SDC3, TULP1, NDC1, LCTL, ERLIN1, MPP4, UBE2C, MAP3K14, KLF2, CHGB, FANCA, CEP170, SEMA4A, CRY1, C1orf53, CKAP2, AFP, SPAG5, OXCT1, KLF10, EME1, TICRR, H2AZ1, PBK, NEK7, NUSAP1, ZWINT, IQGAP3, GRPR, EMP3, RTEL1, ABI3BP, TOP2A, NR2C2AP, HAUS6, ALPK2, CD44, CDV3, FMN1, MZT1, GNB4, RCAN3, BNC1, ESCO2, ARHGEF10, PLEKHG4, CPNE7, FLRT3, TOPBP1, ITGA6, CEP72, NUP153, CMKLR2, PLK1, PLEKHG2, TRAK1, CDC23, EHD4, ADAMTS7, FOXM1, ALDH1A3, DLGAP5, OIP5, GDF5, HSD3B7, ATP11C, NSMCE4A, PDCL3, IFRD2, EHD2, RGS20, SKA1, ANKRD18A, BRCA2, CLSPN, CAP2, DAB2IP, SYTL3, CCDC88A, HMGA2, WDR62, CDC25A, VEPH1, PARPBP, MICAL2, TMEM200B, PIEZO1, GTSE1, SCUBE1, OXTR, TUBB4B, POLQ, ISG20, NCAPD3, DYRK2, SOX11, PXDC1, SCRG1, ADRB2, MSRA, KIF23, MICALL1, IKZF3, STK32B, INPP5A, ULBP2, CEP15, PIMREG, VIM, CAV2, DLG1, TENT5B, TBC1D2, ZNF85, SPC24, BMP1, CDCA4, TEAD4, ACTN1, TK1, EXO5, HERC3, TUBA1B, BRIP1, NEDD4, MOK, PLS3, MCM4, GTF3C6, MXD3, FCRLA, LRR1, PRKCD, SLC1A4, ATAD2, KCNQ5, HHIP, CISH, NOL12, PTPN21, ADTRP, INKA1, POLA2, SERPINB2, MYO1C, SRPX, KIF11, RACGAP1, AFAP1, SYNE2, CAMK2D, CSK, MGLL, DMC1, DOT1L, NUP107, AJUBA, MCM3, TENM2, VEGFC, NEDD9, PKP3, BUB1B, RAD51AP1, BAZ1A, COL9A1, TTK, ZNF486, PLD6, DOK5, HAS2, SHISA2, JPH2, ZNF90, RRM1, CCNE2, ATF3, AXL, PCDHGC3, BUB1, TTC7B, ADAM12, TTF2, PRMT2IP, DAB2, BIRC5, TUBB2A, TRAIP, FZD7, AK5, FOSL1, TRIM47, LMNB1, CDK2, FEN1, CHEK1, RGS4, PKMYT1, MAMDC2, H2BC17, ERCC2, CLDN14, ASPN, SNAI2, ARHGAP23, CDKN3, HASPIN, ACTR2, DUSP14, NCAPG2, LIN9, H2AX, H2BC14, ELFN1, FGF16, CEP152, ARSJ, AUNIP, PHEX, JAG1, STX2, VAV2, SDC2, AMIGO2, SPIN4, MARCHF4, GNA13, ANP32E

Column: 41598_2020_60065_MOESM6_ESM.xlsx-Crossmatch_upregulated_miRNAs-downregulated_proteins
Caption: targets for hsa-miR-24-2-5p up to 18,205 putative targets for hsa-miR-27a-5p (Supplementary Tables S9 and **S10**)  Supplementary Table S10
Genes (181): ALYREF, U2SURP, CSPG4, MCM4, RAVER1, RBMS2, SPECC1L, ARHGEF2, GNL3, FLII, ATP2B4, DDX50, ELAC2, TGFB1I1, ARHGEF10, CLIP1, INF2, G3BP1, RRM1, FN1, MSH2, CALD1, HSPB1, LARP4B, PSME3, GTF2I, SNRNP200, RPL8, PLEC, RPL22L1, U2AF2, EIF4G1, AXL, RPL3, RPA1, CORO1C, MYL6, BUD31, RPL17, MYL9, PRPF8, ITGA5, WDR3, NCBP1, COL1A2, PDLIM7, RRM2, POLR1C, CHD4, PALLD, SPTLC2, CNTNAP1, SOAT1, CCN1, NUP50, EIF4E2, MGAT2, MCM6, SUPT16H, DDX5, ASNS, MCM2, LETM1, ATXN2L, AHNAK, FBLIM1, EXOSC4, MYH14, ESYT1, NSUN2, GALNT2, THBS1, NAA15, CNN3, CD44, GEMIN5, HOOK3, FLNC, RAB11FIP5, DDX21, PUF60, RAPH1, TXLNA, GTPBP4, INTS3, HEATR1, SLC1A4, EMG1, SPARC, UBASH3B, RTN4, TRIP6, FSTL1, LMO7, MYOF, GFPT1, CDC73, MCM3, CDC5L, SYNE1, LRRFIP1, MAN2A1, CNN2, MTA2, EBNA1BP2, SLFN5, PICALM, HNRNPA1, STAU1, MYH9, TPM1, CDK1, PWP2, HSPH1, WDR12, UBAP2L, DSP, ANP32E, MGAT1, GIGYF2, MYO1B, SCFD2, NUFIP2, CEBPZ, MTREX, PABPC1, LIMA1, DAB2, DBN1, HAT1, OPTN, CSDE1, LAMC1, POTEE, SSRP1, KPNA2, NPM1, BYSL, STRN4, RBBP4, PPP1R18, ENAH, PRPF4, PALM2AKAP2, NEXN, ANKLE2, COL5A1, PPP1CC, CAPRIN1, NOL6, YBX3, SERPINE1, FEN1, ZYX, RAB32, PCNA, RPL27, EEA1, CHERP, CBS, FLNA, TOP2A, SMTN, HNRNPDL, MTHFD2, EIF3F, VASP, PES1, NEK7, CCN2, COL6A1, GLT8D1, ECPAS, HMOX2, ANLN, COL6A2, LOX, MAP4, COL1A1, AFAP1, DAD1

Column: 41598_2020_60065_MOESM6_ESM.xlsx-Crossmatch_upregulated_miRNAs-Unnamed_1
Caption: targets for hsa-miR-24-2-5p up to 18,205 putative targets for hsa-miR-27a-5p (Supplementary Tables S9 and **S10**)  Supplementary Table S10
Genes (237): RPL27A, MCM3, PALLD, FN1, COL6A2, LOX, PIGT, DDX3X, TAGLN, OPTN, MYL6, GMPS, SCFD2, MYH14, TLN2, TAGLN2, ITGA3, BYSL, PPP4R1, COL5A1, CELF1, PACSIN2, RBM39, PPP1CC, SRP72, LIMS1, CNTNAP1, DNM1L, KPNA3, LMO7, ARHGEF1, PRPF8, H4C1, MYL9, FLII, FLNA, MGAT1, NCBP2, SPATS2L, VCL, PRPF4, ITGA5, SAFB, COL1A2, ATXN2L, YBX3, PES1, HOOK3, PALM2AKAP2, TRIP6, NEXN, NEK7, SOAT1, EBNA1BP2, MSH2, STAU1, TGFB1I1, FKBP9, PPFIBP1, GTF2I, TBCB, VASP, PICALM, RCC2, RNPS1, MYH9, RRM2, ECPAS, FERMT2, TJP2, DBN1, WDR3, PCNA, WASHC4, MAP2K3, DSP, CBS, RAVER1, KDM1A, MCM6, TPM4, RPL27, CAV1, RPL17, GOLPH3, CNN2, RBMS2, SMARCC2, CEBPZ, ARHGEF10, SMTN, THBS1, MAN2A1, MCM2, NUP50, MMS19, MYOF, KRT14, YWHAH, DDX5, LAMB1, FLNC, MYL12A, DDX21, CFL2, MTA2, EMG1, MTHFD1, NOL6, ILK, RAB11FIP5, EIF4G1, NAA15, AHNAK, PARVA, CDC5L, SPTLC2, PPP1R18, ACTG2, RASA1, COL1A1, MAP1B, ANKLE2, PRPSAP1, TIAL1, SYNE1, EZR, RSU1, TBL1XR1, EIF4G2, ESYT1, HNRNPA1, FEN1, CALD1, KPNB1, AXL, HNRNPF, HSPB1, SMC1A, ENAH, CSDE1, RALY, RPL22L1, NASP, ANXA2, FSTL1, SSRP1, ATL3, NCBP1, EDC4, RAB32, TPM1, RTN4, CORO1C, RPL35A, KPNA2, CCN1, SMC3, STMN1, STRAP, RAPH1, FBLIM1, ALDH1A3, HMOX2, HAT1, EIF3E, CD44, UBASH3B, CFAP20, PWP2, LASP1, RRM1, BOP1, LRRFIP1, INTS3, CLIP1, PPIC, ANLN, WDFY1, HEATR1, CNN3, TOP2A, POLR1C, CPSF1, WDR1, PLOD3, CSPG4, GIGYF2, ASNS, PDLIM7, EEA1, DAD1, DAB2, BUD31, SEPTIN11, SNRNP200, SPECC1L, HSPH1, SLFN5, PSME3, LIMA1, LAMC1, SMU1, AFAP1, ZYX, COL6A1, MTREX, ANP32E, MAP4, CDK1, EFHD2, NSUN2, TMEM43, CLIC1, CHERP, SUN2, EXOSC4, CNOT12, CRYAB, XPOT, IPO7, MYO1B, VIM, HNRNPA0, POTEE, GEMIN5, RBBP4, PUF60, SUPT16H, H2BC11, RPA1, ELAC2, SERPINH1, ATP2B4, ARHGEF2, XRCC6, ANXA1
